Gene lists read by software from the paper's tables and supplementary files (Rummagene). Names were converted to human gene symbols, whatever the organism studied; row order is not kept.

Genes (41): AKAP7 ALDH3A2 ARL4C ASPN BCL2 CACNA2D3 CALB1 CAMK2B CD24 CDC42 DBH DDAH1 DLC1 DLK1 EPB41L3 EYA1 GCH1 HBA1 HBA2 HBG1 HBG2 KIFAP3 NTRK1 OPHN1 PPAN PRKCB PTPRD PTPRK REEP1 RGS7 RNF11 SCD5 SERINC1 SFRP1 SLC18A1 SPATS2L ST6GALNAC5 SV2C TFAP2B TLN2 TMEM255A
Column: gb-2007-8-1-401.nxml--Favorable_NB_unfavorable_NB
Caption: gene lists and conclusions; the changes are given in the corrected paragraph and Table **2**  Genes that are differentially expressed in favorable vs unfavorable neuroblastomaFABP6IGLJ3NEFLNPYneuroblast < unfavorable NBALKASCL1BCL11ABIRC5C3CALCBCCL18CCL21CCNB1CD74CRHCSPG3CXCR4DYNC1I1F12GFRA2IGHA1IGHG3-IGKCIGLC1IGLC2LMO31MYCNNEFHODC1OGDHLP2RX5PRAMERPS4Y1SERPINF1SIX3SSTTNFRSF10BTWIST1XAGE1neuroblast > favorable NBRNU2neuroblast > favorable NB, neuroblast > unfavorable NBC11orf43

Genes (33): ALK ASCL1 BCL11A BIRC5 C3 CALCB CCL18 CCL21 CCNB1 CD74 CRH CXCR4 DYNC1I1 F12 FABP6 GFRA2 IGF2 LMO3 MYCN NCAN NEFH NEFL NPY ODC1 OGDHL P2RX5 PRAME RPS4Y1 SERPINF1 SIX3 SST TNFRSF10B TWIST1
Column: gb-2007-8-1-401.nxml--NBGS_1

Genes (142): ABLIM1 ADCY1 ADGRB3 AGAP1 AKR1C1 AKR1C2 ALCAM ANK2 APBA2 ARL4C ATP6V1G2 ATP9A AUTS2 BASP1 BCL2 C14orf132 CACNA2D3 CADM1 CAMTA1 CCND1 CD24 CD44 CDK19 CHGB CHRNA3 CLASP2 CLIP3 CNTNAP2 COG5 CRMP1 CSNK1E CYB561 DBH DCLK1 DCX DDC DOCK4 DPP6 DPYSL2 DPYSL4 DUSP8 ELAVL4 EVL EYA1 FAM163A FGF13 FOXO3 FXYD6 FYN GAL GAP43 GATA2 GATA3 GCH1 GREM1 GRIA2 INA INSM1 ISL1 KCNQ2 KIF5C KLF7 KMT2A KRT19 L1CAM LRRTM2 MAB21L1 MAB21L2 MAOA MAPT MYCBP2 MYT1 MYT1L NBEA NCAM1 NELL2 NLGN4X NMNAT2 NPY NSG1 NTRK1 PAK3 PARVA PBX3 PCLO PFKP PHOX2A PHOX2B PIK3R1 PLXNA1 PLXNC1 PMP22 PNMA2 PRKACB PRPH PTPRK RAB6B RAPGEF6 RBFOX1 RBFOX2 REEP1 RFTN1 RGS4 RGS5 RIMBP2 RIMS3 RPL41 RTN1 RUFY3 SATB1 SCG2 SCG5 SCN2A SCN3A SCN3B SEZ6L SFRP1 SLC18A1 SLC38A1 SLC6A2 SNAP25 SNAP91 SORL1 SOX11 SOX4 SPOCK1 SRGAP3 STAC STMN2 STMN4 SYNGR3 SYT11 TFAP2B TMEM151B TMOD1 TUBA1A TUBB2A TUBB2B TUBB3 ZEB1 ZMIZ1 ZNF710
Column: gb-2007-8-1-401-S1.xls-neuroblast_cortex-Gene_Symbol
Caption: Additional data files **1**  Additional data file 1Corrected version of Additional data file 2 [1]  Click here for file

Genes (522): A2M ABCF1 ACLY ACOT7 ACSL3 ACTA2 ACTB ACTN2 ACTR3 ADH5 AIF1 AIMP2 AK2 ALK AMPH AMZ2 ANXA1 AP3M2 APBB2 AQP1 ARHGAP15 ARHGDIB ARHGEF2 ARID5B ARPC2 ASCL1 ASNS ASPN ASS1 ATF3 ATIC ATP5F1E ATP5MF B2M BCL2 BCLAF1 BIRC5 BLCAP BLMH BZW1 C1QB C1QBP C1S C1orf54 C3 C6orf62 CALB1 CALCOCO2 CALD1 CALM1 CANT1 CAPZA2 CAPZB CAV1 CCL18 CCL19 CCL2 CCN1 CCN2 CCNB1 CCNG1 CCT3 CCT6A CD163 CD2 CD200 CD48 CD53 CD74 CD8A CD93 CDC123 CDC25A CDC42 CDC45 CDK14 CDK2AP1 CDK4 CDK5 CDK5R1 CELF2 CEP170 CETN3 CIAPIN1 CNOT7 CNOT9 CNP COA3 COCH COL4A1 COPS4 COPS6 COPS7A COPZ1 COQ9 CREG1 CRH CRISPLD2 CRK CSNK2B CSPG5 CSRP1 CSRP2 CTSB CTSC CTSH CTSK CUX2 CXCL9 CXCR4 CYCS DCTN5 DCTPP1 DDAH1 DDX1 DDX39A DDX3Y DDX5 DENR DEPP1 DGUOK DHX40 DNAJA1 DRG1 DSTN DYNC1I1 DYSF EEF1A1 EFEMP1 EIF2B3 EIF3I EIF3K EIF4B EIF6 EMG1 EMP1 ENO2 ENPP2 ENSA ERGIC3 F12 FABP5 FABP6 FAHD2A FAM3C FAM8A1 FCER1G FEN1 FEV FEZ1 FIBP FKBP1A FN1 FOS FOSB FOXC1 FUCA1 FXYD5 GABARAP GAPDH GCSH GDI2 GFRA2 GGCT GGCX GLOD4 GMPR2 GORASP2 GOT1 GPI GPNMB GTF3A H2AZ2 H3-3B HARS1 HAUS4 HAX1 HBB HCLS1 HDDC2 HLA-A HLA-B HLA-C HLA-DMA HLA-DMB HLA-DPA1 HLA-DPB1 HLA-DQB1 HLA-DRA HLA-DRB1 HLA-DRB4 HLA-DRB5 HLA-E HLA-F HLA-G HMGN4 HMOX1 HNRNPAB HNRNPC HSP90AB1 HSPA12A HSPA8 HTRA1 HTRA2 ICA1 ICAM2 IER3 IER5 IFI27 IFITM1 IFITM2 IFRD1 IGFBP3 IGFBP7 ILF2 IMP4 INHBA IPO5 IPO7 IRAG2 IRF8 ITGB1BP1 ITGB2 ITGB3BP ITM2A IVNS1ABP KARS1 KAT7 KCTD12 KDELR2 KDSR KIF21B KIF3C KLF10 KPNA2 KPNB1 KRAS LAPTM5 LARGE1 LGALS1 LGALS3BP LGMN LIPA LRPPRC LRRC59 LSM4 LSM5 LTBP2 LY86 MAOB MARCKS MATR3 MBNL1 MCM5 MCM6 MCM7 MEA1 MFF MFSD1 MGLL MGP MLX MMD MMP12 MMP9 MPC1 MPP3 MPV17 MRM2 MRPL22 MRPL3 MRPL48 MRPL9 MRPS33 MS4A4A MS4A6A MSRB1 MTARC1 MTCH2 MTHFD1 MTHFD2 MYG1 MYH11 MYLK NCAN NCBP2 NDUFA5 NDUFS3 NEFH NEFL NEFM NETO2 NFE2L1 NFIB NFU1 NME1 NME2 NNMT NPLOC4 NPM1 NPY NSF NTRK3 NUDT3 NUP88 NUP93 ODC1 OLA1 OLFM1 OLFML2B OPA1 ORC4 ORC5 OXA1L OXCT1 P2RX5 PAIP1 PASK PCLAF PCNA PDE4DIP PDGFC PDLIM1 PDLIM5 PECAM1 PGD PIK3R3 PIN4 PIP4K2B PLEK PLXDC1 PODXL POGK POLDIP2 POLR2J POP4 POP5 PPP2R2B PPT1 PRAME PRKAR1A PRKCA PRKCB PRMT5 PRPF40A PRPSAP1 PSMB3 PSMB6 PSMB9 PSMC2 PSMC5 PSMD12 PSMD4 PSME3 PTBP2 PTDSS1 PTGDS QKI RAB2A RAB40B RABEPK RABIF RAC2 RAD51C RAE1 RAN RANBP1 RAP1GDS1 RBBP8 RBM34 RCN2 REEP1 RFC3 RFK RGS1 RGS10 RGS7 RHEB RHOA RNASE6 RNASEH2A RNASET2 RNF11 RNF130 RNF138 RNF5 RPA2 RPL4 RPN2 RPRM RPS3 RPS4Y1 RPS6 RPS6KA2 RPS7 RRM2 RUNDC3A RUNDC3B RUNX1 SAE1 SAMM50 SAT1 SCNM1 SCP2 SELENOP SELL SERINC1 SERPINB6 SERPINF1 SET SF3A3 SFPQ SH2B3 SHMT2 SHQ1 SIX3 SLC1A1 SLC25A11 SLC25A5 SLC35B1 SLC4A1AP SLC5A6 SLC6A15 SLC7A6 SLIT1 SMARCD3 SMARCE1 SMC3 SMYD3 SNF8 SNU13 SOX11 SPARC SPARCL1 SPAST SPOP SRSF3 SSBP1 SST ST6GALNAC5 STAT1 STAT3 SUB1 SUCLA2 SULF1 SUMO1 SV2B SV2C SYNCRIP TAC3 TAF10 TAF7 TAF9 TAGLN TCTA TFDP1 TGFBI THBS2 THY1 TIMM17A TKT TM4SF1 TM9SF2 TMEFF1 TMEM14B TMEM176A TMEM176B TMEM255A TMX2 TNC TNFAIP1 TNFRSF21 TOP2A TOR1AIP1 TP53I3 TP53TG3 TPD52 TPI1 TPRKB TPX2 TRAPPC12 TRAPPC4 TRIAP1 TRIM22 TRIM37 TRIP13 TSC22D1 TSN TUBA1B TUBA1C TUBB TUBG1 TXNDC9 TXNL4A TYMS TYROBP UBD UBE2D2 UBE2E3 UBE2L3 UBE2N UFC1 UQCRC2 UTP18 VAMP4 VAMP8 VCAN VDAC3 VKORC1 VOPP1 VSNL1 VWF WIPF1 WWOX XPNPEP1 XRCC5 YWHAZ ZC3H15 ZFP36 ZMAT4 ZNF91 ZWINT
Column: gb-2007-8-1-401-S1.xls-neuroblast_NB-Gene_Symbol
Caption: Additional data files **1**  Additional data file 1Corrected version of Additional data file 2 [1]  Click here for file

Genes (77): ADAP1 ALK ANKRD36B ASCL1 BCL11A BCL2 BIRC5 CALCA CALCB CCL18 CCL21 CCNB1 CD74 CDC20 CDC42BPA CDH15 CDKN3 CENPF CENPU COBL CRH CXCR4 CYP1B1 DUSP4 DYNC1I1 EFS F12 F13B FABP6 FKBP11 FOXM1 FZD2 GFRA2 GP1BB HK2 HMGB2 HSPA6 LMO3 MAGEA10 MAL MAP2K7 MET MMP9 MX1 MYCN NCAN NEFH NEFL NPY ODC1 OGDHL P2RX5 PDCD6 PHGDH PPP1R14B PRAME PTAFR RBM4 RCN1 RPS4Y1 SAC3D1 SCN2B SERPINF1 SERPING1 SFTPC SH3GL3 SIX3 SLC6A8 SOX15 SPP1 SST TCF15 TNFRSF10B TOP2A TWIST1 U2AF1 YBX3
Column: gb-2007-8-1-401-S1.xls-NB_F_NB_UF-Gene_Symbol
Caption: Additional data files **1**  Additional data file 1Corrected version of Additional data file 2 [1]  Click here for file

Genes (227): A2M ABCF1 ACLY ACSL3 ACTA2 ACTL6B ACTR3 ADH5 AKAP7 AMPH AMZ2 ANKRD46 ANXA1 ARHGDIB ARL4C ARPC2 ASPN ATF3 ATP6AP1 B2M BCL2 BCLAF1 BLCAP BLMH BZW1 C1QBP C6orf62 CALB1 CALD1 CAMK2B CAV1 CCL2 CCN1 CCT6A CD200 CD24 CD53 CD93 CDC42 CDK14 CEP170 COA3 COCH COL4A1 COPS6 COPZ1 CREG1 CRISPLD2 CRK CSNK2B CTSH CYCS DDAH1 DDX5 DNAJA1 DNAJC12 DRG1 EIF2B3 EIF3I EMP1 ENPP2 ENSA EPB41L3 EPHA5 ERGIC3 FABP6 FAM3C FAM8A1 FN1 FOS FUCA1 GABARAP GLOD4 GLS GMPR2 GNAI3 GORASP2 GOT1 GTF3A GUCA1A H2AZ2 H3-3B HARS1 HAT1 HAX1 HBB HCLS1 HDDC2 HLA-A HLA-B HLA-C HLA-DMA HLA-DPA1 HLA-DPB1 HLA-DRA HLA-DRB1 HLA-DRB4 HLA-E HLA-F HLA-G HMGN4 HSP90AB1 HSPA8 HTRA1 IFRD1 IGFBP7 ILF2 KDELR2 KIFAP3 KLF10 KPNA2 LAPTM5 LIPA LRPPRC LRRC59 LSM5 MARCKS MATR3 MC4R MCM6 MCM7 MFF MFSD1 MGP MMD MPV17 MRPL48 MRPL9 MTHFD2 MYLK NAV3 NDUFA5 NEFL NME1 NNMT NPY NUP88 OLA1 OLFM1 OPA1 OPHN1 OXCT1 PAIP1 PCNA PDE4DIP PDGFC PDLIM1 PDLIM5 PECAM1 PGD PIN4 PJA2 POGK PPT1 PRKCA PRKCB PSMA2 PSMD4 PTBP2 REEP1 RFK RGS1 RGS7 RHOA RHOQ RHOT1 RNF11 RNF138 RNF5 RPA2 RPRM RPS6KA2 RUNDC3B SAMM50 SAT1 SCD5 SEC63 SELENOP SERINC1 SERPINB6 SET SLC25A11 SLC35B1 SLC38A2 SLC6A2 SPARC SPARCL1 SPATS2L SPOP ST6GALNAC5 STAT3 STX12 SUCLA2 SULF1 SUMO1 SV2B SV2C TAF7 TAF9 TAGLN TCTA TGFBI TM4SF1 TM9SF2 TMEFF1 TMEM176A TMEM176B TMEM255A TMX4 TNFAIP1 TP53TG3 TRAPPC4 TRIM37 TTC19 TUBB TXNDC9 UBE2E3 UFC1 UQCRC2 VDAC3 VOPP1 VSNL1 VWF XRCC5 YWHAZ ZC3H15 ZNF91
Column: gb-2007-8-1-401-S1.xls-neuroblast_NB_F-Gene_Symbol
Caption: Additional data files **1**  Additional data file 1Corrected version of Additional data file 2 [1]  Click here for file

Genes (262): A2M ACTA2 ACTN2 AIF1 ALK AMZ2 ANXA1 APOD AQP1 ARHGAP15 ARHGDIA ARHGDIB ARPC2 ASCL1 ASS1 ATF3 ATIC ATP5MC1 B2M BCL11A BIRC5 BLCAP C1QB C1QBP C1S C6orf62 CALCB CALD1 CAV1 CCL18 CCL19 CCL2 CCL21 CCN1 CCNB1 CCT6A CD163 CD53 CD74 CD93 CDC123 CDC45 CDK5 CETN3 COCH COL4A1 CREG1 CRH CSRP2 CTSC CTSH CXCL9 CXCR4 CYCS DDX1 DDX39A DDX5 DHX40 DNAJA1 DYNC1I1 DYSF EFEMP1 EIF2B3 ENO2 ENPP2 ENSA F12 F13B FABP6 FCER1G FEN1 FEZ1 FIBP FKBP1A FN1 FOS FOSB FUCA1 FXYD5 GAPDH GFRA2 GGCT GINS1 GOT1 GPI GTF3A H3-3B HARS1 HAUS4 HAX1 HBB HCLS1 HDDC2 HLA-A HLA-B HLA-C HLA-DMA HLA-DMB HLA-DPA1 HLA-DPB1 HLA-DQB1 HLA-DRA HLA-DRB1 HLA-DRB4 HLA-E HLA-F HLA-G HSP90AB1 HSPA12A HSPA8 HTRA1 ICAM2 IER3 IER5 IFI27 IFITM1 IFITM2 IGFBP7 ILF2 IMP4 IPO5 IPO7 ITGB2 ITM2A IVNS1ABP KCTD12 KDELR2 KPNB1 LAPTM5 LARGE1 LGALS1 LGALS3BP LIPA LMO3 LRPPRC LRRC59 LSM4 LY86 MAOB MCM6 MCM7 MGLL MGP MLX MMD MMP12 MMP9 MPC1 MPP3 MRPL3 MRPL9 MS4A6A MTCH2 MTHFD1 MTHFD2 MYCN NCAN NEFH NEFL NEFM NFE2L1 NHLH2 NME1 NNMT NPLOC4 NPY NSF NTRK3 NUP85 NUP93 ODC1 OGDHL OLA1 OLFM1 OLFML2B P2RX5 PCLAF PCNA PDLIM1 PODXL POGK PPP2R2B PPT1 PRAME PRKCA PRPSAP1 PSMB9 PSMC5 PSME3 PTDSS1 PTGDS PUS7 RABEPK RAC2 RAD51C RBM34 RGS1 RGS10 RNASEH2A RNASET2 RNF130 RNF138 RPA2 RPL4 RPRM RPS4Y1 RRM2 RUNDC3A SAMM50 SAT1 SCP2 SELENOP SERPINF1 SFPQ SHQ1 SIX3 SLC35B1 SLC6A15 SMYD3 SNF8 SOX11 SPARCL1 SST STAT3 SULF1 SUMO1 TAF10 TAGLN TGFBI THY1 TKT TMEM176A TMEM176B TMX2 TNFRSF10B TNFRSF21 TOP2A TOR1AIP1 TP53I3 TPD52 TPI1 TRIAP1 TRIM22 TRIM37 TRIP13 TSLIG3A TUBG1 TWIST1 TXNL4A TYROBP UBD UQCRC2 UTP18 VAMP8 VCAN VOPP1 VSNL1 VWF ZC3H15 ZMAT4 ZNF91 ZWINT
Column: gb-2007-8-1-401-S1.xls-neuroblast_NB_UF-Gene_Symbol
Caption: Additional data files **1**  Additional data file 1Corrected version of Additional data file 2 [1]  Click here for file

Genes (17): APOA1 APOE CARTPT CASP9 CYP11B1 DLK1 FGF9 IGF2 MT2A NUMA1 PAPSS2 PLAGL1 TCF4 TGFBR3 TH TLN2 WSB1
Column: gb-2007-8-1-401-S2.xls-nb_NB-18_genes
Caption: Additional data files 1 and **2**  Additional data file 2Corrected version of Additional data file 3 [1]  Click here for file

Genes (100): ACTN2 ACTR3 AQP1 ASCL1 ATIC BCL2 BCLAF1 BIRC5 CAPZB CAV1 CCL2 CCNB1 CCNG1 CCT6A CD8A CDC25A CDC42 CDC45 CDK14 CDK4 CELF2 CUX2 CXCR4 DDX1 DDX39A DDX3Y DRG1 EEF1A1 FEN1 FN1 FUCA1 GABARAP GAPDH HLA-C HSP90AB1 HSPA8 IGFBP3 IGFBP7 INHBA KARS1 KIF3C MCM5 MCM7 MFF MGLL MMD MMP9 MTHFD1 MTHFD2 NEFM NFIB NME1 NME2 NPM1 ODC1 OLFM1 PCLAF PCNA PGD PRAME PRKCB PSMB6 PSMD4 PTDSS1 PTGDS RAB2A RABEPK RFC3 RFK RGS7 RHEB RHOA RPL4 RPLP0 RPS3 RPS4Y1 RPS6 RPS7 RUNX1 SAE1 SLC25A11 SMARCD3 SPARC SPOP SST STAT1 SUMO1 TFDP1 TGFBI THBS2 TKT TMEM176A TMEM176B TOP2A TPI1 TRIM22 TSC22D1 UBE2D2 UBE2L3 VCAN
Column: gb-2007-8-1-401-S2.xls-nb_NB-102_genes
Caption: Additional data files 1 and **2**  Additional data file 2Corrected version of Additional data file 3 [1]  Click here for file

Genes (13): APOA1 APOE CARTPT CYP11B1 DLK1 FGF9 IGF2 MT2A NUMA1 PAPSS2 PLAGL1 TGFBR3 WSB1
Column: gb-2007-8-1-401-S2.xls-nb_F-14_genes
Caption: Additional data files 1 and **2**  Additional data file 2Corrected version of Additional data file 3 [1]  Click here for file

Genes (42): ACTR3 BCL2 BCLAF1 CAMK2B CAV1 CCL2 CCT6A CDC42 CDK14 DRG1 EPB41L3 EPHA5 FN1 FUCA1 GABARAP HLA-C HSP90AB1 HSPA8 IGFBP7 KIFAP3 MCM7 MFF MMD MTHFD2 NAV3 NME1 OLFM1 PCNA PGD PRKCB PSMD4 RFK RGS7 RHOA SCD5 SLC25A11 SPARC SPOP SUMO1 TGFBI TMEM176A TMEM176B
Column: gb-2007-8-1-401-S2.xls-nb_F-43_genes
Caption: Additional data files 1 and **2**  Additional data file 2Corrected version of Additional data file 3 [1]  Click here for file

Genes (19): ALDH3A2 APOA1 APOE CASP9 CHRNA7 CYP11B1 DBH DLK1 EPB41L4B FGF9 GCH1 IGF2 NTRK1 PAPSS2 PLAGL1 SFRP1 TGFBR3 TH WSB1
Column: gb-2007-8-1-401-S2.xls-nb_UF-19_genes
Caption: Additional data files 1 and **2**  Additional data file 2Corrected version of Additional data file 3 [1]  Click here for file

Genes (57): ACTN2 AQP1 ASCL1 ATIC BIRC5 CAD CAV1 CCL2 CCNB1 CCT6A CDC45 CXCR4 DDX1 DDX39A FEN1 FN1 FUCA1 GAPDH HLA-C HSPA8 IGFBP7 IGL LMO3 MCM7 MGLL MMD MMP9 MTHFD1 MTHFD2 MYCN NEFM NHLH2 NME1 NME2 ODC1 OLFM1 PCLAF PCNA PRAME PTDSS1 PTGDS RABEPK RPL4 RPS3 RPS4Y1 SST SUMO1 TGFBI TKT TMEM176A TMEM176B TNFRSF10B TOP2A TPI1 TRIM22 TWIST1 VCAN
Column: gb-2007-8-1-401-S2.xls-nb_UF-59_genes
Caption: Additional data files 1 and **2**  Additional data file 2Corrected version of Additional data file 3 [1]  Click here for file

Genes (36): ABCB1 ADCY1 ALCAM ALDH3A2 BCL2 BTBD3 CAMK2B CD44 CD9 CDC42 CNR1 DBH DDC DLK1 EPB41L3 EPS15 GCH1 INPP1 KIFAP3 NRCAM NTRK1 PCDHA9 PIK3R1 PLXNC1 PMP22 PRKACB PRKCB RGS5 RGS7 RPL5 SCD5 SERINC1 SFRP1 SOX4 TOX3 ZFPM2
Column: gb-2007-8-1-401-S2.xls-F_UF-37_genes
Caption: Additional data files 1 and **2**  Additional data file 2Corrected version of Additional data file 3 [1]  Click here for file

Genes (26): ASCL1 BCL2 BIRC5 CCNB1 CDC20 CDKN3 CENPU CXCR4 DUSP4 FZD2 HK2 IGF2 IGL LMO3 MAL MMP9 MYCN ODC1 PHGDH PRAME RCN1 RPS4Y1 SST TNFRSF10B TOP2A TWIST1
Column: gb-2007-8-1-401-S2.xls-F_UF-25_genes
Caption: Additional data files 1 and **2**  Additional data file 2Corrected version of Additional data file 3 [1]  Click here for file

Paper: PMC1839119
